Paper: PMC7693853
Source: Rummagene, which extracts columns of genes from supplementary tables. Genes are given as human symbols even where the study used another organism, and not in the table's order.

Column: 10096_2020_Article_4089.nxml--TMPRSS2_VS
Caption: GTEx RNA-seq data in lung tissues in order to identify the co-expression levels among TMPRSS**2**  Gender-specific TMPRSS2 co-expression levels with other host factors in the lungACE2BSG (CD147)FURINCTSBCTSLCD209TMPRSS11ATMPRSS11DCLEC4M
Genes (8): TMPRSS11D, ACE2, CLEC4M, CD209, FURIN, CTSB, CTSL, TMPRSS11A
